Source: Rummagene, which extracts columns of genes from supplementary tables. Genes are given as human symbols even where the study used another organism, and not in the table's order.

Genes (8): AQP1 AQP2 AQP3 AQP4 AQP5 AQP7 AQP8 AQP9
Column: 12964_2023_Article_1459.nxml-Table_1-AQPs

Paper: PMC10854195
